Paper: PMC8632690
Gene lists read by software from the paper's tables and supplementary files (Rummagene). Names were converted to human gene symbols, whatever the organism studied; row order is not kept.

Column: 41375_2021_1315_MOESM2_ESM.xlsx-RPPA_List-Unnamed_1
Caption: TKIs reduce disease burden in patients, and yet, upon drug withdrawal, the disease recurs [4**1**]  Supplemental Table 1
Genes (144): ABL1, ACTB, ADAR, AKT1, AR, ARAF, ARHGAP45, ARHGEF3, ATG5, ATG7, ATM, AURKB, BABAM1, BAD, BAK1, BAX, BCL2, BCL2A1, BCL2L1, BCL2L11, BID, BRD4, CASP3, CASP7, CASP8, CCND1, CCND3, CD276, CD38, CD4, CDC25C, CDH1, CDKN1A, CDKN1B, CREB1, DDB1, DDR1, DUSP6, DVL3, EGFR, EIF2AK3, ENO2, EPPK1, ERBB2, ERBB3, ERCC5, ESR1, ETS1, FGF2, FRS2, GAB2, GATA6, GJA1, GLS, GRB7, GSK3B, GZMB, H2AX, H2BC3, H3C1, HK1, HLA-DRA, HSPA1A, HSPA5, HSPA9, IGFBP2, INSR, IRS2, JAK2, KDR, L1CAM, LDHA, LIG4, MAP2K1, MAPK8, MITF, MLKL, MMP14, MMP2, MSI2, MT-CO1, MUC1, NF2, NOTCH3, NQO1, NR2F2, PAK1, PARG, PARP1, PDCD4, PECAM1, PHLPP1, PIK3CA, PIK3CB, PIK3R1, PKM, PLCG2, PMS2, PREX1, PRKAR1A, PRKCA, PTEN, PTPN11, PTPN12, PXN, PYGB, PYGM, RAB25, RAD50, RAF1, RB1, RICTOR, RPS6, RPS6KB1, S100A4, SDHB, SERPINE1, SGK1, SGK3, SLFN11, SMAD1, STAT3, STING1, STMN1, SYK, TNFRSF4, TP53, TP53BP1, TRAP1, TRIM25, TRIM28, TRIP13, TUFM, UBAC1, UQCRC2, VAV1, WEE1, WIPI1, WIPI2, XBP1, XRCC1, YBX1, YWHAZ, ZEB1
